Paper: PMC13517868
Gene lists read by software from the paper's tables and supplementary files (Rummagene). Names were converted to human gene symbols, whatever the organism studied; row order is not kept.

Column: v1.xml-Table_2-Gene
Genes (7): ACSL1, GAPDH, HDLBP, SCD, FN1, COQ9, HSD17B7
